Paper: PMC12491615
Source: Rummagene, which extracts columns of genes from supplementary tables. Genes are given as human symbols even where the study used another organism, and not in the table's order.

Column: 41467_2025_Article_63865.nxml-Table_1-Gene
Genes (27): APTX, ASPM, BLM, BUB1B, CHD1L, CHD4, DONSON, EGFR, ERBB3, ERBB4, FANCD2, FANCG, INO80, JAK2, JAK3, LRP1B, MSH3, MYC, NF1, POLE, PREX2, RECQL4, RET, ROS1, STAG2, TRRAP, U2AF1

Column: 41467_2025_Article_63865.nxml-Table_2-Gene
Genes (16): ATM, BARD1, BRCA2, EGFR, ERBB3, FANCA, JAK2, LRP1B, MSH3, MSH6, PALB2, PMS2, POLE, RET, ROS1, TRRAP

Column: 41467_2025_Article_63865.nxml-Table_3-Gene
Genes (8): ASPM, FAT1, HERC2, POLG, POLQ, PREX2, ROS1, TET2

Column: 41467_2025_Article_63865.nxml-Table_5-Gene
Genes (23): BRCA2, CLSPN, DNMT3A, ERBB3, ERCC2, ERCC4, FANCA, FANCG, FANCI, FAT1, HERC2, KMT2A, LEF1, LRP1B, MUTYH, POLE, POLQ, PREX2, RAD23B, RECQL4, RET, RTEL1, TRRAP

Column: 41467_2025_63865_MOESM1_ESM.pdf-2-Gene
Genes (13): AAAS, ABCA4, ACHE, AIRE, CHEK2, DAAM2, DHTKD1, ETFDH, LRSAM1, NCF4, RAD50, SGSH, U2AF1

Column: 41467_2025_63865_MOESM1_ESM.pdf-3-Gene
Genes (19): AAAS, ABCA4, ADCY10, AGRP, AIRE, ALG6, DAAM2, DHTKD1, FKBP10, GDF6, LRSAM1, NANOS1, PKHD1, PRSS56, RET, SGSH, STAG2, STAG3, TGM1

Column: 41467_2025_63865_MOESM2_ESM.pdf-2-PREX2
Genes (20): CLSPN, DNMT3A, ERBB3, ERCC2, ERCC4, FANCI, FAT1, HERC2, KMT2A, LEF1, LRP1B, MUTYH, POLE, POLQ, PREX2, RAD23B, RECQL4, RET, RTEL1, TRRAP

Column: 41467_2025_63865_MOESM5_ESM.xlsx-Data2-gene
Genes (182): AAAS, AAR2, ABCA4, ABCC6, ACAD11, ACADS, ACHE, ADCY10, AGBL2, AGRP, AGXT, AIRE, ALDH18A1, ALG6, ALOX12B, APTX, ARSA, ASPM, ATM, ATP6V1C2, BRCA2, BTD, BUB1B, C5, CACNB2, CAPN3, CBS, CCDC39, CCDC82, CD36, CDHR1, CEP135, CEP164, CFTR, CHD1L, CHD4, CHEK2, CHRNA1, CLCN1, CLHC1, CLN3, CNGB1, COG7, CPLANE1, CPT2, CRBN, CTSK, CYP11B2, CYP2R1, DAAM2, DHTKD1, DLAT, DMGDH, DNAAF1, DNAAF3, DNAAF4, DNAH1, DNAH11, DNAH5, DNAH8, DONSON, DROSHA, DYNC2H1, EGFR, EIF4A2, EPG5, ERBB3, ERBB4, EVC, EXT2, EYS, F7, FAM135B, FANCD2, FHIP1B, FLG, FN1, FSIP2, FTCD, GALNT3, GALT, GBA1, GBF1, GDAP1, GDF6, GFER, GJC2, GPI, GUCY2C, HBB, HNRNPUL2, IFNGR1, ILDR1, INO80, INSL3, JAK2, JAK3, KASH5, KCNJ18, KRT16, KRT74, LPA, LPIN2, LRP1B, LRP2, MAP3K20, MC4R, MLPH, MMUT, MPDZ, MRAP, MSR1, MTHFR, MTR, MYC, NCF4, NDUFA11, NDUFAF1, NEK1, NLRP7, NPHP1, NR2C1, OTOGL, PADI3, PAH, PCSK9, PGAM2, PITX3, PKHD1, PLCG2, POLE, POLG, POLR2B, PREX2, PRORP, PRSS56, PRUNE1, QDPR, RAD54L, RAG1, RECQL4, REN, RET, RLBP1, RNASET2, RNF216, ROS1, RYR1, SACS, SCNN1B, SEC24D, SGSH, SLC16A2, SLC38A8, SLC3A2, SLC4A1, SLURP1, SMG8, SON, SPEG, SRD5A2, SRGAP3, STAC3, STAG2, STAG3, SUN5, TAF8, TGM1, TMC6, TMPRSS3, TMX2, TP53, TRIP11, TRIP4, TTR, U2AF1, USH1C, VKORC1, VPS13A, WFS1, ZFYVE26, ZNF512

Column: 41467_2025_63865_MOESM5_ESM.xlsx-Data3-gene
Genes (51): ABCA7, ARID1B, B3GALNT2, BBS10, BLM, BRCA2, BRSK2, C6, CD36, COL17A1, COL18A1, CSPP1, DOK7, DYNC2H1, ELP2, ETFDH, EYS, FANCD2, FANCG, FKBP10, GBA1, GLB1, HYDIN, IRS4, LDLR, LRSAM1, MFRP, MMUT, MSH3, NANOS1, NBN, NCF2, NDUFAF3, NF1, NOTCH3, NQO1, OPLAH, OTOA, PCCB, PDE6B, PDE6C, PRSS56, RAD50, RECQL4, RP1, RYR1, SLC37A4, SLC46A1, TNNT3, TRRAP, TYRP1

Column: 41467_2025_63865_MOESM5_ESM.xlsx-Data4-gene
Genes (120): AAAS, AAR2, ABCA4, ABCC6, ACAD11, ACHE, AGBL2, AGRP, AGXT, AIRE, ALDH18A1, ALOX12B, APTX, ARSA, ASPM, ATM, BBS10, BLM, BRCA2, BTD, BUB1B, C5, CACNB2, CAPN3, CBS, CCDC39, CD36, CEP164, CFTR, CHEK2, CHRNA1, CLCN1, CLN3, COL17A1, COL18A1, CPT2, CRBN, CSPP1, CTSK, CYP11B2, DAAM2, DHTKD1, DMGDH, DNAAF1, DNAH1, DNAH11, DNAH8, DYNC2H1, EGFR, ERBB3, ETFDH, EYS, F7, FANCD2, FANCG, FAT1, FLG, FSIP2, FTCD, G6PD, GALT, GBA1, GDAP1, GFER, GPI, HYDIN, ILDR1, INO80, JAK2, JAK3, KRT16, LDLR, LPIN2, LRP1B, LRSAM1, MFRP, MLPH, MPDZ, MRAP, MTHFR, MTR, NCF4, NEK1, NPHP1, OPLAH, OTOGL, PADI3, PAH, PCCB, PCSK9, PDE6B, PDE6C, PKHD1, POLE, POLG, PREX2, RAD50, RAD54L, RAG1, RECQL4, REN, RLBP1, RP1, RYR1, SACS, SGSH, SLC38A8, SLC3A2, SLC46A1, SRD5A2, STAC3, TGM1, TMPRSS3, TNNT3, TP53, U2AF1, USH1C, VKORC1, WFS1, ZFYVE26

Column: 41467_2025_63865_MOESM5_ESM.xlsx-Data5-gene
Genes (163): AAAS, ABCA4, ABCA7, ABCC6, ACADS, ACHE, ADCY10, AGRP, AGXT, AIRE, ALG6, ALOX12B, APTX, ARID1B, ARSA, ASPM, ATM, B3GALNT2, BBS10, BLM, BRCA2, BTD, BUB1B, C5, C6, CAPN3, CBS, CCDC39, CD36, CEP135, CEP164, CFTR, CHD1L, CHD4, CHEK2, CHRNA1, CLCN1, CLN3, CNGB1, COL17A1, COL18A1, CPLANE1, CPT2, CSPP1, CTSK, CYP11B2, CYP2R1, DAAM2, DHTKD1, DLAT, DMGDH, DNAAF1, DNAAF3, DNAAF4, DNAH1, DNAH11, DNAH5, DNAH8, DOK7, DONSON, DROSHA, DYNC2H1, EGFR, EPG5, ERBB3, ERBB4, ETFDH, EVC, EXT2, EYS, F7, FANCD2, FANCG, FKBP10, FLG, FSIP2, FTCD, GALNT3, GALT, GBA1, GBF1, GDAP1, GDF6, GFER, GUCY2C, HBB, HYDIN, ILDR1, INO80, INSL3, JAK2, LDLR, LPA, LRP2, LRSAM1, MAP3K20, MFRP, MMUT, MPDZ, MRAP, MSH3, MSR1, MTHFR, MTR, MYC, NANOS1, NBN, NCF4, NDUFAF1, NEK1, NF1, NOTCH3, NPHP1, OPLAH, OTOA, OTOGL, PADI3, PAH, PCCB, PDE6B, PKHD1, PLCG2, POLE, PREX2, PRORP, PRSS56, PRUNE1, QDPR, RAD50, RAG1, RECQL4, REN, RET, RLBP1, RNASET2, RNF216, RP1, RYR1, SACS, SEC24D, SGSH, SLC37A4, SLC38A8, SLC3A2, SLC46A1, SMG8, SON, SRD5A2, STAC3, STAG2, STAG3, TAF8, TGM1, TMC6, TMPRSS3, TMX2, TP53, TRIP11, TRRAP, TYRP1, USH1C, VPS13A, WFS1

Column: 41467_2025_63865_MOESM5_ESM.xlsx-Data6-gene
Genes (272): ABCB4, ABL2, ACACA, ACO1, ACSL6, AFDN, AHCTF1, ALK, ANK3, APC, ARAP3, ARFGAP1, ARFGAP3, ARHGAP29, ARHGAP5, ARHGEF2, ARID1B, ARID4A, ARID4B, ASH1L, ASPM, ATIC, ATM, ATRX, AXIN2, BARD1, BAZ2B, BCL2L12, BCL6, BCL9L, BCOR, BIRC6, BLM, BRCA2, BUB1B, CAD, CALR, CAPN7, CASP1, CBL, CDH10, CDH17, CDKN1A, CEBPA, CEP290, CHD3, CHD6, CHD8, CHD9, CLCC1, CLSPN, CNBD1, CNOT1, CNTNAP1, CNTNAP2, CR2, CREBBP, CRTC3, CSF1R, CSMD3, CTNNA2, CYP2C8, CYSLTR2, CYTH4, DCC, DICER1, DIS3, DNM2, DNMT3A, ECT2L, EGFR, EIF2AK3, EIF4G1, EIF4G3, ELAC2, EPAS1, EPC1, EPHA1, EPHA2, EPHA4, EPHB2, ERBB3, ERBIN, ERCC2, ERCC3, ERCC4, ERCC6, EXT2, FAM135B, FAM47C, FANCA, FANCC, FANCE, FANCI, FAT1, FAT2, FAT3, FAT4, FBLN2, FES, FGFR1, FGFR2, FGFR4, FH, FKBP9, FLT1, FN1, FOXO1, FUT2, GATA2, GLI1, GOLGA5, H3C1, H3C10, HDAC9, HERC2, HLA-B, HNRNPDL, IDH2, IKZF1, ING1, INPPL1, IRF8, ITGA9, ITGAV, JAK2, JAK3, JMY, KAT6B, KCNH3, KDR, KEAP1, KISS1R, KMT2A, KMT2C, KMT2D, LARP4B, LDHA, LEF1, LNPEP, LRP1B, LRP6, LRPPRC, MACF1, MAP2K2, MAP3K1, MBL2, MCM3, MCM8, MECOM, MED23, MET, MGA, MGMT, MINPP1, MKRN3, MMP2, MPL, MRE11, MSH3, MSH6, MSR1, MTOR, MUC16, MUC20, MUC4, MUTYH, MXI1, MYH10, MYH11, MYH14, MYOD1, NCOR1, NCOR2, NDRG1, NFATC4, NFE2L2, NFKBIE, NOTCH1, NOTCH2, NOTCH4, NSD1, NSD3, NTRK1, NUP98, OCA2, PABPC3, PALB2, PCSK6, PDE10A, PER1, PGR, PIK3C2B, PLCG2, PLXNA1, PLXNB2, PMS1, PMS2, POLD1, POLE, POLG, POLQ, POT1, PPM1D, PPP6C, PRDM1, PRDM2, PREX2, PRPF40B, PTCH1, PTGS1, PTK6, PTPN13, PTPRB, PTPRD, PTPRT, PTPRU, RAD23B, RAD50, RASA1, RASGRP1, RB1, RET, RFC4, RGPD3, RGS3, RMND5B, RNASEL, ROS1, RTEL1, RTN4, SALL4, SDHD, SEC31A, SERPINB3, SETDB1, SGK1, SH2B3, SOS1, SPEN, SRGAP1, STARD13, STAT6, STK4, SVEP1, TAOK2, TET2, TGFBR2, TJP2, TMC8, TNC, TRAF5, TRIO, TRRAP, TSC2, TSHR, TYRP1, USP6, USP8, WASF3, WIPF1, WNK1, WNK2, WRN, XRN1, YBX3, ZEB1, ZFHX3, ZFP36L1, ZFP36L2, ZNF638, ZNF750

Column: 41467_2025_63865_MOESM5_ESM.xlsx-Data7-Gene
Genes (45): APC, ASPM, ATRX, BCL2L12, BLM, BUB1B, CDKN1A, CLSPN, DNMT3A, ERCC2, ERCC3, ERCC4, ERCC6, FANCE, FANCI, FAT1, FGFR4, HERC2, JAK3, KMT2A, KMT2C, KMT2D, LEF1, MCM8, MGMT, MRE11, MTOR, MUTYH, MYH11, NDRG1, PER1, PMS1, POLD1, POLG, POLQ, POT1, PPM1D, PRDM2, RAD23B, RB1, RFC4, RTEL1, TET2, WRN, ZEB1

Column: 41467_2025_63865_MOESM5_ESM.xlsx-Data8-Gene
Genes (9): ASPM, ATM, CREBBP, FAT1, HERC2, PMS1, PMS2, ROS1, TET2

Column: 41467_2025_63865_MOESM5_ESM.xlsx-Data9-Gene
Genes (81): APC, APTX, ASPM, ATM, ATRX, BARD1, BCL2L12, BLM, BRCA2, BUB1B, CDKN1A, CHD1L, CHD4, CHEK2, CLSPN, CREBBP, DNMT3A, DONSON, EGFR, ERBB3, ERBB4, ERCC2, ERCC3, ERCC4, ERCC6, FANCA, FANCD2, FANCE, FANCG, FANCI, FAT1, FGFR4, HERC2, INO80, JAK2, JAK3, KMT2A, KMT2C, KMT2D, LEF1, LRP1B, MCM8, MGMT, MRE11, MSH3, MSH6, MTOR, MUTYH, MYC, MYH11, NBN, NDRG1, NF1, PALB2, PER1, PMS1, PMS2, POLD1, POLE, POLG, POLQ, POT1, PPM1D, PRDM2, PREX2, RAD23B, RAD50, RAD54L, RB1, RECQL4, RET, RFC4, ROS1, RTEL1, STAG2, TET2, TP53, TRRAP, U2AF1, WRN, ZEB1

Column: 41467_2025_63865_MOESM5_ESM.xlsx-Data10-Gene
Genes (78): APC, APTX, ASPM, ATM, ATRX, BARD1, BCL2L12, BLM, BRCA2, BUB1B, CDKN1A, CHD1L, CHD4, CHEK2, CLSPN, CREBBP, DONSON, EGFR, ERBB3, ERBB4, ERCC2, ERCC3, ERCC4, ERCC6, FANCA, FANCD2, FANCE, FANCG, FANCI, FAT1, FGFR4, HERC2, INO80, JAK2, JAK3, KMT2A, KMT2C, KMT2D, LEF1, LRP1B, MGMT, MRE11, MSH3, MSH6, MTOR, MUTYH, MYC, MYH11, NBN, NDRG1, NF1, PALB2, PER1, PMS1, PMS2, POLD1, POLE, POLG, POLQ, POT1, PPM1D, PRDM2, PREX2, RAD23B, RAD50, RAD54L, RB1, RECQL4, RET, RFC4, ROS1, RTEL1, STAG2, TET2, TRRAP, U2AF1, WRN, ZEB1
